Paper: PMC4021463
Source: Rummagene, which extracts columns of genes from supplementary tables. Genes are given as human symbols even where the study used another organism, and not in the table's order.

Column: 1477-5956-12-19-S3.xlsx-Suppl_Table_2_list-Unnamed_4
Caption: cases, multiple spots were found to represent alternate forms of the same protein. The 1**3**  Additional file 3List of 195 proteins detected by either 2D gels or geLC. The results of Gene Ontology analysis and manual literature curation are shown. Those proteins designated as having a function in host defence are indicated, along with their specific function , with links to relevant literature provided. The GO terms used for a host defence assignment are listed at the bottom of the file. Also listed separately are the human keratins that were detected, presumably as a result of contamination  Click here for file
Genes (124): A1BG, ABCG2, ACTB, ACTG1, AHSG, ALB, ALPL, ANG, ANXA2, ANXA5, APCS, APOA2, APOE, APOH, ARF1, AZGP1, AZU1, B2M, BTN1A1, C3, C4A, C5, C7, C8G, CAMP, CD36, CDH1, CFB, CFD, CFH, CFI, CFL1, CLU, CP, CRISP3, CSN1S1, CSN2, CSN3, CST3, FABP3, FASN, FBP1, FGA, FGB, FGFBP1, FGG, FN1, FST, GC, GGT1, GNB2, GP2, GSN, HP, HRAS, HSPA5, IGK, IGL, IGLL1, ITIH4, JAKMIP1, JCHAIN, KRT1, KRT10, KRT14, KRT16, KRT17, KRT19, KRT2, KRT4, KRT5, KRT6A, KRT6B, KRT6C, KRT7, KRT9, LALBA, LBP, LCN2, LPL, LPO, LSS, LTF, MBL2, MFGE8, MPO, MUC1, NPC2, NSDHL, NT5E, NUCB1, ORM1, PAEP, PFN1, PIGR, PPIA, PPIB, PTGDS, RAB1A, RAB2A, RAB33B, RAB35, RAC1, RAP1A, S100A12, S100A8, S100A9, SAR1A, SELENOF, SERPINB4, SERPINF1, SLC44A3, SPP1, STOM, STX3, TCN2, TF, TGFB2, THBS1, TPM4, TTR, UBC, VIM, XDH
